Paper: PMC6854708 (part 17 of 17)
Source: Rummagene, which extracts columns of genes from supplementary tables. Genes are given as human symbols even where the study used another organism, and not in the table's order.

Column: 12920_2019_586_MOESM8_ESM.xlsx-gene_by_patient-Unnamed_1367
Caption: different sizes of differentially expressed genes for different patients (Fig. 4a and Additional file **8**)  Additional file 8: Table S7. IDASeq analysis
Genes (6): RAB39A, CNTNAP3B, ASF1A, MIS18BP1, CRLF3, FSIP1

Column: 12920_2019_586_MOESM8_ESM.xlsx-gene_by_patient-Unnamed_1368
Caption: different sizes of differentially expressed genes for different patients (Fig. 4a and Additional file **8**)  Additional file 8: Table S7. IDASeq analysis
Genes (6): URM1, MRPL19, GLMP, ZNF112, CARM1, ENO3

Column: 12920_2019_586_MOESM8_ESM.xlsx-gene_by_patient-Unnamed_1369
Caption: different sizes of differentially expressed genes for different patients (Fig. 4a and Additional file **8**)  Additional file 8: Table S7. IDASeq analysis
Genes (5): PYROXD2, DPYSL2, ORM1, APCDD1L, RGL3

Column: 12920_2019_586_MOESM8_ESM.xlsx-gene_by_patient-Unnamed_1370
Caption: different sizes of differentially expressed genes for different patients (Fig. 4a and Additional file **8**)  Additional file 8: Table S7. IDASeq analysis
Genes (6): TOMM40L, VLDLR, ETV4, SLC45A3, CCDC34, MEOX1

Column: 12920_2019_586_MOESM8_ESM.xlsx-gene_by_patient-Unnamed_1371
Caption: different sizes of differentially expressed genes for different patients (Fig. 4a and Additional file **8**)  Additional file 8: Table S7. IDASeq analysis
Genes (6): NFIB, TRPV4, SMARCD2, TXNL1, PTCHD1, ZDHHC4

Column: 12920_2019_586_MOESM8_ESM.xlsx-gene_by_patient-Unnamed_1372
Caption: different sizes of differentially expressed genes for different patients (Fig. 4a and Additional file **8**)  Additional file 8: Table S7. IDASeq analysis
Genes (6): ZNF234, TRIM25, MAP3K12, NCF2, CAMK2A, TRIM6

Column: 12920_2019_586_MOESM8_ESM.xlsx-gene_by_patient-Unnamed_1373
Caption: different sizes of differentially expressed genes for different patients (Fig. 4a and Additional file **8**)  Additional file 8: Table S7. IDASeq analysis
Genes (5): BNC2, TKFC, ZDBF2, TNNI3, FETUB

Column: 12920_2019_586_MOESM8_ESM.xlsx-gene_by_patient-Unnamed_1374
Caption: different sizes of differentially expressed genes for different patients (Fig. 4a and Additional file **8**)  Additional file 8: Table S7. IDASeq analysis
Genes (6): C2, SYTL3, PTPRT, CCP110, DENND2A, TARS3

Column: 12920_2019_586_MOESM8_ESM.xlsx-gene_by_patient-Unnamed_1375
Caption: different sizes of differentially expressed genes for different patients (Fig. 4a and Additional file **8**)  Additional file 8: Table S7. IDASeq analysis
Genes (6): IQGAP2, OCEL1, PYGL, UCK2, MS4A8, PROX2

Column: 12920_2019_586_MOESM8_ESM.xlsx-gene_by_patient-Unnamed_1376
Caption: different sizes of differentially expressed genes for different patients (Fig. 4a and Additional file **8**)  Additional file 8: Table S7. IDASeq analysis
Genes (6): KCNJ13, AP1G2, ABTB2, RIMS1, ACKR3, TM6SF1

Column: 12920_2019_586_MOESM8_ESM.xlsx-gene_by_patient-Unnamed_1377
Caption: different sizes of differentially expressed genes for different patients (Fig. 4a and Additional file **8**)  Additional file 8: Table S7. IDASeq analysis
Genes (6): NT5C3B, CAD, PCDHA12, TMOD1, NRBF2, DUSP19

Column: 12920_2019_586_MOESM8_ESM.xlsx-gene_by_patient-Unnamed_1378
Caption: different sizes of differentially expressed genes for different patients (Fig. 4a and Additional file **8**)  Additional file 8: Table S7. IDASeq analysis
Genes (6): ZNF418, SLC5A6, SLC29A1, FBXO34, THNSL2, CFAP46

Column: 12920_2019_586_MOESM8_ESM.xlsx-gene_by_patient-Unnamed_1379
Caption: different sizes of differentially expressed genes for different patients (Fig. 4a and Additional file **8**)  Additional file 8: Table S7. IDASeq analysis
Genes (6): LDHB, SPHK1, SLC25A46, FAM193A, MBD4, FNDC4

Column: 12920_2019_586_MOESM8_ESM.xlsx-gene_by_patient-Unnamed_1380
Caption: different sizes of differentially expressed genes for different patients (Fig. 4a and Additional file **8**)  Additional file 8: Table S7. IDASeq analysis
Genes (5): AGPAT3, RDH12, AFAP1, PEBP1, ETNPPL

Column: 12920_2019_586_MOESM8_ESM.xlsx-gene_by_patient-Unnamed_1381
Caption: different sizes of differentially expressed genes for different patients (Fig. 4a and Additional file **8**)  Additional file 8: Table S7. IDASeq analysis
Genes (6): SHANK3, SUPT3H, PLXNC1, PCCA, ANKS3, CEP170

Column: 12920_2019_586_MOESM8_ESM.xlsx-gene_by_patient-Unnamed_1382
Caption: different sizes of differentially expressed genes for different patients (Fig. 4a and Additional file **8**)  Additional file 8: Table S7. IDASeq analysis
Genes (5): TYMP, HACD2, POLRMT, ZNF629, CCS

Column: 12920_2019_586_MOESM8_ESM.xlsx-gene_by_patient-Unnamed_1383
Caption: different sizes of differentially expressed genes for different patients (Fig. 4a and Additional file **8**)  Additional file 8: Table S7. IDASeq analysis
Genes (6): CCDC106, BHMT2, ZNF429, UNC13B, FMO5, MAPK15

Column: 12920_2019_586_MOESM8_ESM.xlsx-gene_by_patient-Unnamed_1384
Caption: different sizes of differentially expressed genes for different patients (Fig. 4a and Additional file **8**)  Additional file 8: Table S7. IDASeq analysis
Genes (6): TRAK2, ZNF770, CDK13, CLBA1, F10, SYNGR2

Column: 12920_2019_586_MOESM8_ESM.xlsx-gene_by_patient-Unnamed_1385
Caption: different sizes of differentially expressed genes for different patients (Fig. 4a and Additional file **8**)  Additional file 8: Table S7. IDASeq analysis
Genes (6): ZBED5, GBP1, TGIF1, ANKRD12, SYAP1, ZNF250

Column: 12920_2019_586_MOESM8_ESM.xlsx-gene_by_patient-Unnamed_1386
Caption: different sizes of differentially expressed genes for different patients (Fig. 4a and Additional file **8**)  Additional file 8: Table S7. IDASeq analysis
Genes (6): CMIP, SSC4D, NPR2, TMEM80, PSD4, TBCEL

Column: 12920_2019_586_MOESM8_ESM.xlsx-gene_by_patient-Unnamed_1387
Caption: different sizes of differentially expressed genes for different patients (Fig. 4a and Additional file **8**)  Additional file 8: Table S7. IDASeq analysis
Genes (6): POGLUT3, TMEM94, SPIDR, IL17RC, PROC, BLOC1S4

Column: 12920_2019_586_MOESM8_ESM.xlsx-gene_by_patient-Unnamed_1388
Caption: different sizes of differentially expressed genes for different patients (Fig. 4a and Additional file **8**)  Additional file 8: Table S7. IDASeq analysis
Genes (6): BCL9, SDF2L1, SPPL3, GALNT11, GGA3, CCL24

Column: 12920_2019_586_MOESM8_ESM.xlsx-gene_by_patient-Unnamed_1389
Caption: different sizes of differentially expressed genes for different patients (Fig. 4a and Additional file **8**)  Additional file 8: Table S7. IDASeq analysis
Genes (5): C6orf120, CCDC85A, P2RY12, SLC36A4, CENPC

Column: 12920_2019_586_MOESM8_ESM.xlsx-gene_by_patient-Unnamed_1390
Caption: different sizes of differentially expressed genes for different patients (Fig. 4a and Additional file **8**)  Additional file 8: Table S7. IDASeq analysis
Genes (5): CD1C, CIAO1, SUN1, ENOSF1, DDX47

Column: 12920_2019_586_MOESM8_ESM.xlsx-gene_by_patient-Unnamed_1391
Caption: different sizes of differentially expressed genes for different patients (Fig. 4a and Additional file **8**)  Additional file 8: Table S7. IDASeq analysis
Genes (5): RNF14, TAP1, RGS12, USP42, H2AC11

Column: 12920_2019_586_MOESM8_ESM.xlsx-gene_by_patient-Unnamed_1392
Caption: different sizes of differentially expressed genes for different patients (Fig. 4a and Additional file **8**)  Additional file 8: Table S7. IDASeq analysis
Genes (5): MEDAG, ITGA9, ULBP2, CFAP91, MANEAL

Column: 12920_2019_586_MOESM8_ESM.xlsx-gene_by_patient-Unnamed_1394
Caption: different sizes of differentially expressed genes for different patients (Fig. 4a and Additional file **8**)  Additional file 8: Table S7. IDASeq analysis
Genes (5): ATP5ME, STEAP3, BRD8, ZGRF1, RAB11FIP5

Column: 12920_2019_586_MOESM8_ESM.xlsx-gene_by_patient-Unnamed_1396
Caption: different sizes of differentially expressed genes for different patients (Fig. 4a and Additional file **8**)  Additional file 8: Table S7. IDASeq analysis
Genes (5): MUSK, ZBTB22, TBCD, FANCD2, SPARCL1

Column: 12920_2019_586_MOESM8_ESM.xlsx-gene_by_patient-Unnamed_1397
Caption: different sizes of differentially expressed genes for different patients (Fig. 4a and Additional file **8**)  Additional file 8: Table S7. IDASeq analysis
Genes (5): TEAD1, AGO4, SPTA1, TMC8, ZNF551

Column: 12920_2019_586_MOESM8_ESM.xlsx-gene_by_patient-Unnamed_1398
Caption: different sizes of differentially expressed genes for different patients (Fig. 4a and Additional file **8**)  Additional file 8: Table S7. IDASeq analysis
Genes (5): SEPTIN6, TMEM25, POLB, FAAH, MATK

Column: 12920_2019_586_MOESM8_ESM.xlsx-gene_by_patient-Unnamed_1399
Caption: different sizes of differentially expressed genes for different patients (Fig. 4a and Additional file **8**)  Additional file 8: Table S7. IDASeq analysis
Genes (5): CFL2, SDHD, IL4I1, SLC39A8, GRTP1

Column: 12920_2019_586_MOESM8_ESM.xlsx-gene_by_patient-Unnamed_1400
Caption: different sizes of differentially expressed genes for different patients (Fig. 4a and Additional file **8**)  Additional file 8: Table S7. IDASeq analysis
Genes (5): PPP2R1B, MOSPD1, NEK11, HDAC4, SLC16A11

Column: 12920_2019_586_MOESM8_ESM.xlsx-gene_by_patient-Unnamed_1401
Caption: different sizes of differentially expressed genes for different patients (Fig. 4a and Additional file **8**)  Additional file 8: Table S7. IDASeq analysis
Genes (5): CLIP2, OSTN, AP1B1, WIPF3, ING4

Column: 12920_2019_586_MOESM8_ESM.xlsx-gene_by_patient-Unnamed_1402
Caption: different sizes of differentially expressed genes for different patients (Fig. 4a and Additional file **8**)  Additional file 8: Table S7. IDASeq analysis
Genes (5): IFT27, ZNF214, TXNL4B, CYP2C19, TOP2A

Column: 12920_2019_586_MOESM8_ESM.xlsx-gene_by_patient-Unnamed_1403
Caption: different sizes of differentially expressed genes for different patients (Fig. 4a and Additional file **8**)  Additional file 8: Table S7. IDASeq analysis
Genes (5): RPL26L1, GSTK1, C17orf67, ZNF740, LRRC4C

Column: 12920_2019_586_MOESM8_ESM.xlsx-gene_by_patient-Unnamed_1404
Caption: different sizes of differentially expressed genes for different patients (Fig. 4a and Additional file **8**)  Additional file 8: Table S7. IDASeq analysis
Genes (5): ASPSCR1, ATP10B, KRT7, CYP3A43, SLC30A1

Column: 12920_2019_586_MOESM8_ESM.xlsx-gene_by_patient-Unnamed_1405
Caption: different sizes of differentially expressed genes for different patients (Fig. 4a and Additional file **8**)  Additional file 8: Table S7. IDASeq analysis
Genes (5): F10, PLD3, CXXC4, CDKN1C, MAD2L2

Column: 12920_2019_586_MOESM8_ESM.xlsx-gene_by_patient-Unnamed_1406
Caption: different sizes of differentially expressed genes for different patients (Fig. 4a and Additional file **8**)  Additional file 8: Table S7. IDASeq analysis
Genes (5): SOCS2, STUM, CYB5R3, CAMSAP1, APLNR

Column: 12920_2019_586_MOESM8_ESM.xlsx-gene_by_patient-Unnamed_1407
Caption: different sizes of differentially expressed genes for different patients (Fig. 4a and Additional file **8**)  Additional file 8: Table S7. IDASeq analysis
Genes (5): NT5DC2, HTRA3, NPC2, ZNF780B, GFOD2

Column: 12920_2019_586_MOESM8_ESM.xlsx-gene_by_patient-Unnamed_1408
Caption: different sizes of differentially expressed genes for different patients (Fig. 4a and Additional file **8**)  Additional file 8: Table S7. IDASeq analysis
Genes (5): UBE2W, SPOCK1, FAR1, FPGS, KATNAL2

Column: 12920_2019_586_MOESM8_ESM.xlsx-gene_by_patient-Unnamed_1409
Caption: different sizes of differentially expressed genes for different patients (Fig. 4a and Additional file **8**)  Additional file 8: Table S7. IDASeq analysis
Genes (5): PIF1, RCAN3, CCDC30, ACO1, RAB23

Column: 12920_2019_586_MOESM8_ESM.xlsx-gene_by_patient-Unnamed_1410
Caption: different sizes of differentially expressed genes for different patients (Fig. 4a and Additional file **8**)  Additional file 8: Table S7. IDASeq analysis
Genes (5): AGPAT2, BCL11B, TMCO1, B3GNT5, MUC15

Column: 12920_2019_586_MOESM8_ESM.xlsx-gene_by_patient-Unnamed_1411
Caption: different sizes of differentially expressed genes for different patients (Fig. 4a and Additional file **8**)  Additional file 8: Table S7. IDASeq analysis
Genes (5): HIF1A, FBXL5, CNKSR2, PDCD4, ADCY6

Column: 12920_2019_586_MOESM8_ESM.xlsx-gene_by_patient-Unnamed_1412
Caption: different sizes of differentially expressed genes for different patients (Fig. 4a and Additional file **8**)  Additional file 8: Table S7. IDASeq analysis
Genes (5): ZNF527, BEND6, MRPS25, IQGAP2, ANO5

Column: 12920_2019_586_MOESM8_ESM.xlsx-gene_by_patient-Unnamed_1413
Caption: different sizes of differentially expressed genes for different patients (Fig. 4a and Additional file **8**)  Additional file 8: Table S7. IDASeq analysis
Genes (5): MPV17L, COL4A3, FBXW10, ABHD10, C6

Column: 12920_2019_586_MOESM8_ESM.xlsx-gene_by_patient-Unnamed_1414
Caption: different sizes of differentially expressed genes for different patients (Fig. 4a and Additional file **8**)  Additional file 8: Table S7. IDASeq analysis
Genes (5): MSMO1, SPTSSA, PLGRKT, LMOD1, ZNF30

Column: 12920_2019_586_MOESM8_ESM.xlsx-gene_by_patient-Unnamed_1415
Caption: different sizes of differentially expressed genes for different patients (Fig. 4a and Additional file **8**)  Additional file 8: Table S7. IDASeq analysis
Genes (5): EIF2D, CHDH, SBNO2, IFTAP, GINS2

Column: 12920_2019_586_MOESM8_ESM.xlsx-gene_by_patient-Unnamed_1416
Caption: different sizes of differentially expressed genes for different patients (Fig. 4a and Additional file **8**)  Additional file 8: Table S7. IDASeq analysis
Genes (5): FGB, URM1, OSGIN2, C2CD2, PCNX4

Column: 12920_2019_586_MOESM8_ESM.xlsx-gene_by_patient-Unnamed_1417
Caption: different sizes of differentially expressed genes for different patients (Fig. 4a and Additional file **8**)  Additional file 8: Table S7. IDASeq analysis
Genes (5): MED7, SLC38A7, OGDHL, POF1B, FAAP100

Column: 12920_2019_586_MOESM8_ESM.xlsx-gene_by_patient-Unnamed_1418
Caption: different sizes of differentially expressed genes for different patients (Fig. 4a and Additional file **8**)  Additional file 8: Table S7. IDASeq analysis
Genes (5): NUTF2, LECT2, SPOCD1, STARD9, CDH15

Column: 12920_2019_586_MOESM8_ESM.xlsx-gene_by_patient-Unnamed_1419
Caption: different sizes of differentially expressed genes for different patients (Fig. 4a and Additional file **8**)  Additional file 8: Table S7. IDASeq analysis
Genes (5): IDO1, CCDC127, ADORA2B, RBM24, SIGLEC7

Column: 12920_2019_586_MOESM8_ESM.xlsx-gene_by_patient-Unnamed_1421
Caption: different sizes of differentially expressed genes for different patients (Fig. 4a and Additional file **8**)  Additional file 8: Table S7. IDASeq analysis
Genes (5): MAML2, MSRB2, GLIS2, TMEM87A, NFIX

Column: 12920_2019_586_MOESM8_ESM.xlsx-gene_by_patient-Unnamed_1422
Caption: different sizes of differentially expressed genes for different patients (Fig. 4a and Additional file **8**)  Additional file 8: Table S7. IDASeq analysis
Genes (5): KIF27, MINDY1, UBE2R2, GLCE, MARCHF1

Column: 12920_2019_586_MOESM8_ESM.xlsx-gene_by_patient-Unnamed_1423
Caption: different sizes of differentially expressed genes for different patients (Fig. 4a and Additional file **8**)  Additional file 8: Table S7. IDASeq analysis
Genes (5): RFC1, STOX2, BNIP2, APOL2, CHST14

Column: 12920_2019_586_MOESM8_ESM.xlsx-gene_by_patient-Unnamed_1424
Caption: different sizes of differentially expressed genes for different patients (Fig. 4a and Additional file **8**)  Additional file 8: Table S7. IDASeq analysis
Genes (5): ARSB, FASTKD3, RHCE, MTMR10, FOCAD

Column: 12920_2019_586_MOESM8_ESM.xlsx-gene_by_patient-Unnamed_1425
Caption: different sizes of differentially expressed genes for different patients (Fig. 4a and Additional file **8**)  Additional file 8: Table S7. IDASeq analysis
Genes (5): XAF1, NKD2, MAP3K13, PLEKHS1, ZNF33B

Column: 12920_2019_586_MOESM8_ESM.xlsx-gene_by_patient-Unnamed_1426
Caption: different sizes of differentially expressed genes for different patients (Fig. 4a and Additional file **8**)  Additional file 8: Table S7. IDASeq analysis
Genes (5): GRK4, FGD1, PYCARD, FGF1, GGCX

Column: 12920_2019_586_MOESM8_ESM.xlsx-gene_by_patient-Unnamed_1427
Caption: different sizes of differentially expressed genes for different patients (Fig. 4a and Additional file **8**)  Additional file 8: Table S7. IDASeq analysis
Genes (5): NECAB3, RPTOR, ARK2C, NRG1, FKBP1B

Column: 12920_2019_586_MOESM8_ESM.xlsx-gene_by_patient-Unnamed_1428
Caption: different sizes of differentially expressed genes for different patients (Fig. 4a and Additional file **8**)  Additional file 8: Table S7. IDASeq analysis
Genes (5): AP1B1, AKR1C4, MRPL13, NDFIP1, JUP

Column: 12920_2019_586_MOESM8_ESM.xlsx-gene_by_patient-Unnamed_1429
Caption: different sizes of differentially expressed genes for different patients (Fig. 4a and Additional file **8**)  Additional file 8: Table S7. IDASeq analysis
Genes (5): ZCCHC9, BTG3, TADA3, KAT2B, AGAP1

Column: 12920_2019_586_MOESM8_ESM.xlsx-gene_by_patient-Unnamed_1430
Caption: different sizes of differentially expressed genes for different patients (Fig. 4a and Additional file **8**)  Additional file 8: Table S7. IDASeq analysis
Genes (5): HEATR3, RANBP6, PRDM7, GLUD1, TLR4

Column: 12920_2019_586_MOESM8_ESM.xlsx-gene_by_patient-Unnamed_1431
Caption: different sizes of differentially expressed genes for different patients (Fig. 4a and Additional file **8**)  Additional file 8: Table S7. IDASeq analysis
Genes (5): NCBP1, KCTD16, SLC16A1, MAEA, TSNAX

Column: 12920_2019_586_MOESM8_ESM.xlsx-gene_by_patient-Unnamed_1432
Caption: different sizes of differentially expressed genes for different patients (Fig. 4a and Additional file **8**)  Additional file 8: Table S7. IDASeq analysis
Genes (5): HYCC1, SPINK14, LSM11, HSPA14, NEK7

Column: 12920_2019_586_MOESM8_ESM.xlsx-gene_by_patient-Unnamed_1433
Caption: different sizes of differentially expressed genes for different patients (Fig. 4a and Additional file **8**)  Additional file 8: Table S7. IDASeq analysis
Genes (5): MPZL3, ADRA2C, PDK1, MOSPD1, ECHDC2

Column: 12920_2019_586_MOESM8_ESM.xlsx-gene_by_patient-Unnamed_1434
Caption: different sizes of differentially expressed genes for different patients (Fig. 4a and Additional file **8**)  Additional file 8: Table S7. IDASeq analysis
Genes (5): WBP1, MRPL37, GALNT3, HHIP, PTGR1

Column: 12920_2019_586_MOESM8_ESM.xlsx-gene_by_patient-Unnamed_1435
Caption: different sizes of differentially expressed genes for different patients (Fig. 4a and Additional file **8**)  Additional file 8: Table S7. IDASeq analysis
Genes (5): KCNG1, FGD4, BLK, HNF4A, TNPO3

Column: 12920_2019_586_MOESM8_ESM.xlsx-gene_by_patient-Unnamed_1437
Caption: different sizes of differentially expressed genes for different patients (Fig. 4a and Additional file **8**)  Additional file 8: Table S7. IDASeq analysis
Genes (5): ABCA2, MCFD2, SLC25A48, EFHD2, MYO3B

Column: 12920_2019_586_MOESM8_ESM.xlsx-gene_by_patient-Unnamed_1438
Caption: different sizes of differentially expressed genes for different patients (Fig. 4a and Additional file **8**)  Additional file 8: Table S7. IDASeq analysis
Genes (5): TP53TG3D, LONP2, GALNT4, ERVMER34-1, SLC16A9

Column: 12920_2019_586_MOESM8_ESM.xlsx-gene_by_patient-Unnamed_1439
Caption: different sizes of differentially expressed genes for different patients (Fig. 4a and Additional file **8**)  Additional file 8: Table S7. IDASeq analysis
Genes (5): DMKN, TMEM128, RNLS, CDK16, CPB2

Column: 12920_2019_586_MOESM8_ESM.xlsx-gene_by_patient-Unnamed_1440
Caption: different sizes of differentially expressed genes for different patients (Fig. 4a and Additional file **8**)  Additional file 8: Table S7. IDASeq analysis
Genes (5): SLC27A4, NR1H3, HAP1, ERCC3, TCF20

Column: 12920_2019_586_MOESM8_ESM.xlsx-gene_by_patient-Unnamed_1441
Caption: different sizes of differentially expressed genes for different patients (Fig. 4a and Additional file **8**)  Additional file 8: Table S7. IDASeq analysis
Genes (5): PHF19, VNN2, NRBF2, PLCB2, CEP192

Column: 12920_2019_586_MOESM8_ESM.xlsx-gene_by_patient-Unnamed_1442
Caption: different sizes of differentially expressed genes for different patients (Fig. 4a and Additional file **8**)  Additional file 8: Table S7. IDASeq analysis
Genes (5): ZNF772, PCDH9, CEBPZOS, AHNAK2, SFXN2

Column: 12920_2019_586_MOESM8_ESM.xlsx-gene_by_patient-Unnamed_1443
Caption: different sizes of differentially expressed genes for different patients (Fig. 4a and Additional file **8**)  Additional file 8: Table S7. IDASeq analysis
Genes (5): HTR4, TOM1, MIGA1, RPS23, PLA2G5

Column: 12920_2019_586_MOESM8_ESM.xlsx-gene_by_patient-Unnamed_1445
Caption: different sizes of differentially expressed genes for different patients (Fig. 4a and Additional file **8**)  Additional file 8: Table S7. IDASeq analysis
Genes (5): KLHDC7A, RNF144B, EML5, TUBB4A, PTPDC1

Column: 12920_2019_586_MOESM8_ESM.xlsx-gene_by_patient-Unnamed_1446
Caption: different sizes of differentially expressed genes for different patients (Fig. 4a and Additional file **8**)  Additional file 8: Table S7. IDASeq analysis
Genes (5): N4BP2L1, STAC, DGKZ, SNTA1, PGF

Column: 12920_2019_586_MOESM8_ESM.xlsx-gene_by_patient-Unnamed_1448
Caption: different sizes of differentially expressed genes for different patients (Fig. 4a and Additional file **8**)  Additional file 8: Table S7. IDASeq analysis
Genes (5): AHCYL2, PMP22, OR56B4, DGKA, GLDN

Column: 12920_2019_586_MOESM8_ESM.xlsx-gene_by_patient-Unnamed_1450
Caption: different sizes of differentially expressed genes for different patients (Fig. 4a and Additional file **8**)  Additional file 8: Table S7. IDASeq analysis
Genes (5): TMED7, ZNF517, DLAT, NDUFA8, KAZALD1

Column: 12920_2019_586_MOESM8_ESM.xlsx-gene_by_patient-Unnamed_1452
Caption: different sizes of differentially expressed genes for different patients (Fig. 4a and Additional file **8**)  Additional file 8: Table S7. IDASeq analysis
Genes (5): GBP2, KIF6, KIAA0232, CARD18, HAUS8

Column: 12920_2019_586_MOESM8_ESM.xlsx-gene_by_patient-Unnamed_1453
Caption: different sizes of differentially expressed genes for different patients (Fig. 4a and Additional file **8**)  Additional file 8: Table S7. IDASeq analysis
Genes (5): GAB2, NEK2, RNF207, RAD54L, PPFIA3

Column: 12920_2019_586_MOESM8_ESM.xlsx-gene_by_patient-Unnamed_1454
Caption: different sizes of differentially expressed genes for different patients (Fig. 4a and Additional file **8**)  Additional file 8: Table S7. IDASeq analysis
Genes (5): PSIP1, GIPC1, UBE2H, TNFSF11, RGPD3

Column: 12920_2019_586_MOESM8_ESM.xlsx-gene_by_patient-Unnamed_1456
Caption: different sizes of differentially expressed genes for different patients (Fig. 4a and Additional file **8**)  Additional file 8: Table S7. IDASeq analysis
Genes (5): ULK3, ATN1, CDA, KIAA0513, ITGA8

Column: 12920_2019_586_MOESM8_ESM.xlsx-gene_by_patient-Unnamed_1457
Caption: different sizes of differentially expressed genes for different patients (Fig. 4a and Additional file **8**)  Additional file 8: Table S7. IDASeq analysis
Genes (5): LRATD1, ULK3, SLC14A1, CD320, MANEA

Column: 12920_2019_586_MOESM8_ESM.xlsx-gene_by_patient-Unnamed_1458
Caption: different sizes of differentially expressed genes for different patients (Fig. 4a and Additional file **8**)  Additional file 8: Table S7. IDASeq analysis
Genes (5): CCDC50, CCDC14, PPM1L, LAT2, FPR3

Column: 12920_2019_586_MOESM8_ESM.xlsx-gene_by_patient-Unnamed_1460
Caption: different sizes of differentially expressed genes for different patients (Fig. 4a and Additional file **8**)  Additional file 8: Table S7. IDASeq analysis
Genes (5): NDUFAF8, ALDH1L2, PSMD10, VPS13A, PLSCR4

Column: 12920_2019_586_MOESM5_ESM.xlsx-Promoter_Hyper_summary-Gene
Caption: (q-value <1e-4 and differential methylation level > 0.2 for at least two promoter probes), **5**  Additional file 5: Table S4. DNA methylation analysis
Genes (92): ZSCAN18, CRYGD, SLC6A7, HOXA11, TSPYL5, PCBP3, TMPRSS12, BARHL2, ULBP1, BOLL, H3C8, SLC25A2, RCN3, VIPR2, ZAR1, AKR1B1, TCF24, RASL11B, INA, H3C7, RASSF1, DLX5, HOXA10, TMEM240, EPHX3, SHROOM4, SOX11, HOXA9, EVX1, ASCL2, ZNF540, PRDM14, PTPRN2, DLEU7, KCNK12, GRHL2, MYO15B, ISL2, IRX1, RNF212, ALDH1L2, SLC25A36, RIPK3, NKAPL, SECTM1, MTHFD2, GPR25, STAG3, RSPH9, L1TD1, ZNF565, ZSCAN23, NKX6-2, LRRK1, LAMC2, SIM1, TBX15, ANKRD45, ECT2L, NEFH, DRD2, ZPBP2, CRMP1, CDKL2, PHYHD1, FRRS1L, TDRD10, ZNF606, TTC39C, PKDREJ, H4C6, POU4F1, SALL3, GSTM5, IQSEC1, DUOXA1, NPLOC4, GFRA3, DHX40, MYF5, PRKCB, PRDM2, M1AP, SCT, H2BC9, PFN3, ZSCAN1, MTMR7, CCNA1, H2BC14, ZNF132, REC8

Column: 12920_2019_Article_586.nxml--Gene
Caption: Twenty genes were consistently differentially expressed in at least seven patients (FDR < 0.00**1**)  The recurrently differentially expressed genes between matched primary tumors and PVTTsDCNCYP2E1LUMTNCTATLAMA2SFRP4CPS1CYP3A4IGJCYP2C8CYP1B1COLEC11IGLL5ASPNPDGFRAACTG2INHBAHPDLAMC3
Genes (20): CYP3A4, CPS1, ACTG2, LUM, INHBA, DCN, LAMC3, HPD, CYP2E1, SFRP4, IGLL5, TNC, COLEC11, CYP2C8, LAMA2, TAT, CYP1B1, ASPN, PDGFRA, JCHAIN
